Paper: PMC10352330 (part 4 of 6)
Source: Rummagene, which extracts columns of genes from supplementary tables. Genes are given as human symbols even where the study used another organism, and not in the table's order.

Column: 41467_2023_39990_MOESM6_ESM.xlsx-Fig_6b-Unnamed_8
Genes (22): HSPA8 CDH12 IFI27L1 CALR RHOBTB2 SLC27A4 IL9R IFT54 GFM1 RRP36 MAGOHB RNH1 HSPA5 ATAD3B FCRL2 SLC35B1 MANF PHF5A TSFM HSPH1 TRUB2 UTP20

Column: 41467_2023_39990_MOESM6_ESM.xlsx-Fig_6b-Unnamed_24
Genes (867): GPRIN1 TXNIP AFDN NFAM1 YPEL5 DOCK9 SLC25A29 MFGE8 RAP1GAP2 SNAI3 MLLT3 CNR1 DOCK6 USP43 CAMSAP3 SESN3 ARID3B TOM1L2 SAMD4A PLD2 NBPF19 TDRD7 ST14 SGSH H4C3 PELI3 BBC3 PAQR6 MT1X EPB41L5 SPNS2 GPC1 TREML2 CAMKK1 MPZ RTKN DOCK7 PLCD3 STOM MMP24OS VEGFA TNFRSF18 NOD1 SLC2A4 LUZP1 TCF7L2 BIN1 NBPF3 PPP1R13B LAMC1 TOX2 NLGN4X PDE4DIP MEX3D PAK1 IFT81 SLC6A8 CNNM2 FJX1 MAPK13 CRACR2B SLC27A1 RGCC FZD3 ST3GAL1 UBASH3B RALB KCNN3 EPHB4 IRF5 ATXN7L1 BCR PLCB3 FABP6 TUBB2B ANXA2 CACNA2D4 CPLX1 UBL3 ADGRL1 EPHX1 CD151 DUSP3 ICAM5 IDUA PFKFB2 STK33 TCEA2 CNOT3 CDKL5 P3H4 PKN3 SYNJ2 SLC30A1 KIAA0513 TP53BP2 STEAP3 TST USP53 MYO6 TMEM121 ABHD6 KLHL32 LGALS9 STRIP2 PTMS NHSL1 NGFR ZNF185 PODXL CCSAP SELENON NDFIP1 PCBP3 FBXO32 GARNL3 NUDT14 RHPN1 HLA-B NPAS1 RGS9 NEO1 GLI1 GALNT10 BCL9 ASTN1 BATF NREP ZBTB16 CKMT1A MGLL ITGA3 PTPRN2 SPECC1 TLN2 ITGAV TEX2 WASF1 NRN1 LRP10 SLCO5A1 ELOVL2 DMPK RRAS ABHD15 CNFN RYR1 CD63 KHDRBS3 IQCE JAK2 C20orf96 SYT17 RASD2 VDR ID2 MAP2 MPST MARK4 CRIP3 PWWP2B PLCL2 ACP6 TCP11L2 ABCA2 NPL INHBE CRACD INPP4A ASIC3 CLIP1 CDC42BPB ASTN2 GGACT DAB2IP PLCD1 SLC12A6 PDE8A IFT122 ENO3 ULBP2 NLRX1 SPTBN2 SH3TC1 EXTL3 SH2D2A KISS1R EXD2 PIK3R5 TSPAN18 JADE3 PRKAR2B SYNGR3 DDX60 ADGRB2 CCND1 PLEKHB1 FAM234B FRMPD3 BIK MOSPD3 CRAT CTNNA1 PITPNC1 TAF15 FSTL3 KIF13B TCAF1 FZD1 SCN3B SLC16A13 AGTRAP ADGRE1 TMT1B ETV6 MYCL MMP15 C3orf18 FBXO44 SLC46A1 SEC16B AFAP1L2 GPC2 IMPA2 TSPAN17 KIFC2 PDE4D HOMER3 PRKCB NKD1 MGST2 TMEM130 ACVR1B ULBP3 COXFA4L2 A2ML1 CACNB3 SLC16A3 CEBPA FAM241A MPP1 OSBPL1A TSC22D1 LGALS3BP RCOR2 ILDR2 NFATC4 APOL3 CERCAM GLCE TMEM9 FGFR4 SLC24A4 HS1BP3 ZNF215 BAMBI LRRC25 VANGL1 LIN28B GRIP1 ADGRE5 NOXA1 ETV5 LMNA IER5L SPHK1 CELSR2 MAML3 GPT PXN ZDHHC23 NRP2 SYTL1 GAS7 DNMT3B ZBTB20 B3GNT7 ZNF362 GDF11 CDC42BPG PPFIA4 RGS12 PARM1 NR4A1 TMEM63C ID1 FGFRL1 GMFG NT5M NATD1 CXCL16 CLCN2 FZD2 KCTD17 PBX4 CIROZ ITGA6 CYP2R1 ERN1 CNN1 CDON OPRL1 HES6 STX3 DOK1 PTGS1 SLC6A9 MTURN SYNPO SHANK1 RRAGD ANKRD7 MISP3 ARFGAP3 RGS14 NFE2L3 CCDC126 ADAM23 INKA2 ARID3A KDM7A C1QTNF6 POU6F1 IGSF9B S100A4 PRKG1 TENT5C ANO8 ZNF862 SCRT1 EHD1 ODF2L ACACB PRCP GALNT2 PEAK1 MAPKAPK2 LTBP4 TUBA1A PNMA2 NR6A1 FAM222A ITGB8 ZHX3 NUDT18 ANK2 NT5DC3 ATAD3C CCND2 AIG1 MRTFB RHOB CCDC159 RGS1 PRDM11 CPED1 OBSCN NEIL2 MAP3K20 FGFR1 STK3 SEMA4F FSCN1 SOX12 CD33 RRBP1 KLHL24 GSTA4 SLC44A1 CCDC136 HELZ2 TNK1 KREMEN2 MGAT5B CMTM4 B9D1 KLF15 TFDP2 BLVRB ZNF467 DPF1 PJA1 PDZRN4 GNAL MNX1 PMEPA1 SLC30A3 GNA11 PTPDC1 KLK1 IRF2BPL KIF21B PPFIBP1 SLAMF7 GALNT6 NELFE WNT10B CABP1 CYSTM1 THBS3 MEX3A TOP1MT APC2 P2RX4 TNNI2 PFKFB4 TMEM200C GNPTAB GAA GIPR ANKS6 ABTB1 SPINT2 RIPK3 RAB17 PI16 SOX4 PGGHG NEDD4 ENDOD1 FGR TYRO3 JAM2 PARVG CTIF NOL3 MYO1D WSB2 CYP26A1 RTKN2 TRABD2A FHOD3 RCAN3 ZDHHC11B TBC1D2 LTBP3 INSR KHK CLGN MAP3K5 MXI1 KCNK9 TMEM145 ENPP1 PACS2 SLC9A3 TNFRSF1A LMTK3 SESN1 DYRK3 SLC22A15 NOTCH2 UMODL1 SRPK2 SLC35G1 SLC66A3 CGN YPEL1 ALOX12B F12 CEP126 KIF3C MAGEF1 CSMD2 ABCA3 RNPEP SIX5 THRA NOL4L NEDD4L SCD5 CHCHD6 JAG2 TNNT1 ABCA5 LRP11 SCRN1 APBB1 WDFY1 AGPAT2 GALNT14 ID3 OPTN SLC48A1 ALS2 EPS8L2 ANKRD9 FSD1 ANKRD13B ABHD17C DNMT3A F13A1 GORASP1 PLXNB1 SUSD3 TMX4 RPS6KL1 ENHO ZNF641 MSX1 CELSR1 USP18 LSR SOCS5 GRHL1 CAPRIN2 DKK1 GLI3 KLHL14 TIAM1 LGALS1 GFI1 HEBP2 BHLHE40 TRIM3 PHC1 MYBPHL STXBP1 SLC8A1 C1orf198 AHNAK2 PHOSPHO1 FCGR2B FCHO2 FADS3 CHPF PADI2 CHST10 GSTM4 NLGN2 TNFRSF1B CAMSAP2 ERMARD ENTPD6 PORCN CCDC74A DUSP4 PNPLA7 TBC1D4 TTYH3 EPHA4 NAV2 ZFPM1 APOBR JARID2 ANO9 SPTBN1 DNAJC22 MAP3K10 NPDC1 ZFYVE28 ISYNA1 PAM TBKBP1 ATN1 MTCL1 IFITM2 DBN1 SERPINB6 CDH24 GFI1B RTN4RL2 TMEM170B SCNN1G ACO1 NLRP4 CLIP2 ESAM TUBB4A DYNC2LI1 PCOLCE JUN HSPG2 MAGEH1 EVI5L ZNF165 NINJ1 FAT2 HIP1 CTDSP2 IGF1R ATP8B3 FAM171A2 SPR CARMIL1 PTPN12 NIBAN3 FAM161A CLTCL1 ASAP3 GIPC1 LZTS3 QSOX1 PXYLP1 TMEM65 SARAF CORO1C HSF4 DPY19L1 ADRB2 MAGEE1 PCBP4 PPM1L OAF FBXL16 SFXN5 PPFIA3 DNAJC6 BTN2A2 SPNS3 MGST3 KCNC4 USP35 SLC9A5 PARP12 KLHL25 BMP1 CKB KANK2 FOXO4 CHST12 FGF11 GALK1 MMP9 ADAMTSL5 ADARB1 HABP4 MAPKAPK3 ULK1 NAT14 CDK18 MAP1A F11R MYORG PDZD7 SH3BP5 GRK4 TSPAN4 TFAP2A TP53I11 SFXN3 TSPYL5 BTBD9 GPHN ABCD2 SLC39A10 RARG LAMA5 PRKAG2 OTULINL MARCKS ARHGAP31 SIGIRR NINL PLEKHH3 ARHGEF11 SPATA20 FLNB REEP6 CAPN5 GOLIM4 CBX2 IL27RA GLIPR2 NFIX PHLDB3 ULBP1 ZNF703 AHDC1 GEM PSRC1 KCNH2 ADAM22 FRMD6 DOP1B TTC21A RASGRP2 H1-10 KCTD21 LZTS2 TRIB2 RCAN1 PECAM1 CYP27B1 ATP8B2 NFIC NBPF1 DMXL2 TBXAS1 SFN BSN TP53I13 ABCB4 TRIB1 BACH2 CTNNBIP1 PLEKHG5 SYT9 CARMIL3 ALDH3B1 TAGLN PIM1 NOS3 DNAJB5 DUSP1 CLSTN3 BAIAP2 ZDHHC8 HES7 TCEAL4 CYTH3 MAN1A1 CCNA1 TMEM187 DNAJC5G LGALSL APLP1 EPN2 RAPGEF2 LDLRAD4 KIF1B RALGAPA2 KSR1 TSC22D3 NUDT7 NIPAL2 PACSIN3 CD6 A4GALT PLS1 KCNJ11 CTSB ARHGAP5 NDRG1 DSTN DGAT2 SSTR3 FOXP1 HSPB1 HOXA13 FCGBP FNIP2 KLF7 INTS6L GNPDA1 GNG2 VSIG10L USP27X BMF RECK PREX1 ARHGEF16 ZNF385A TMOD2 NXPH4 PRKCE FDXR ZYX DNER DAPK2 PCSK4 NCOA1 FOS JDP2 FBXO6 TCL1A CTXN1 LLGL2 WNT10A PPM1E ST3GAL5 SLC22A5 RIMS3 ELL2 BCORL1 VAT1 PLK5 FITM2 CACFD1 SLC37A3 HOOK2 ARL4D SCNN1D SLC8B1 CDKN1A ARG2 ARHGAP22 HCK SLC29A3 PDLIM5 IL4I1 DSTYK PAPLN EEIG2 NAT16 FCER2 FAM117B CORO2A ANKRD24 HPCAL1 GADD45A PDZRN3 AGRN BMP7 TTYH2 SRC CACNA1A TMEM132A TEX19 KCTD12 ANXA4 FHIP2B TDRKH SLC23A1 TBC1D16 ACER3 TMEM132D NBEA ASIC1 HOMEZ CAMK2N1 CLEC11A TECPR2 CAPG NLRC5 ARVCF CALCOCO1 TJP3 CDC42EP2 MYBPC2 JUND TMEM273 GKAP1 OCRL DISP3 COL23A1 MELTF HES1 SH3PXD2A PTPRU CHST2 ST7 FYN CSF1 DIRAS1 PCTP CALB2 TPM1 XAF1 CARD19 TMEM238 DNASE2 TMEM8B AP1S3 CHRNA5 ENAH CHST15 OGFRL1 AGPAT4 SEMA4B DENND5A CEACAM1 ZCCHC24 DACT3 ROBO3 NECTIN1 FBXO2

Column: 41467_2023_39990_MOESM6_ESM.xlsx-Fig_6b-Unnamed_32
Genes (67): PRKACB NUDT13 ST8SIA4 CBLB MOB4 FERRY3 SNAPC1 OSGIN2 EPB41L2 EPHA3 KCTD9 CASP1 MDC1 FGF13 LANCL1 LMO7 MSR1 OOEP MRPL13 MAPK10 KLHL28 JMJD1C RGS18 TACC1 NF1 CHIC1 C12orf75 TAF13 GPR75-ASB3 DENND1B CCDC30 FAM184A GPR174 HTR3A HMCN1 BDH1 GBE1 REEP3 ZNF385D ARL8B TOX CASP4 PHTF2 CHD1 KYNU KLRD1 CD200R1 RRAS2 CCHCR1 CAMK2D FCRL2 FCRL3 AP4S1 ZDHHC21 C4orf33 BANK1 RNF144B TMEM60 PCDH17 FCRL1 NLK ANAPC10 USP15 SELENOT FAS CCDC85A DCPH1

Column: 41467_2023_39990_MOESM6_ESM.xlsx-Fig_S7d-Unnamed_12
Genes (2046): POLG2 ASF1A INO80 ING1 DENND6A GCFC2 DDX17 ALDH5A1 TMEM126B DPY19L3 MTFP1 ARIH2 PARP6 INPP5F CDKN2C ZMIZ2 MCMBP CLTA KLHL5 ZNF3 UBE3C COPS5 NXT1 SETX NDUFAF6 CLTC PHKB MED19 MSL2 LSS PDCL3 INIP AMD1 JADE2 TAOK3 FOCAD SKAP2 ANKFY1 KDSR MRPS14 TSG101 KIFAP3 UPF2 SSBP2 GLS SLC25A33 FIS1 PGP CFAP251 PLEKHF2 EIF1B SRI ZNF768 ASAH1 CAP1 CHD1 ADGRF3 RPS12 ATM FZD1 SYPL1 RPSA IFRD1 ZNF341 ECT2 HDDC3 TET2 KCTD7 EIF2B2 HNRNPR NR3C1 CXXC1 TBC1D19 CDK5RAP3 SUZ12 TEF C9orf85 C1GALT1C1 LCOR MAP4 PRKAR1A ZNF25 PANK2 CHEK2 ACTR2 CAND1 SLC16A7 AKIRIN2 NCOA7 CDC27 NUBP1 ITPR2 SNAPC1 HNRNPD MRPL4 NUS1 TIGD6 ZSCAN30 KPNA5 EGLN1 RAB14 RTF1 FAM220A TMEM106B PNN MARS2 UCP2 THEM4 ZNF688 SMAD4 SRRM1 ZFP1 EMC9 SLC2A8 EIF4E NT5C3A FAM174B CCDC88A CARM1 HERC3 RPS5 CCT2 ZNF484 PCDHGC3 ZNF846 MAN1A2 FUZ ZNF639 KLHL8 ALG6 SLC36A4 CAMLG MAML3 SLC35E3 ATP5MC2 MAP3K9 CHCHD3 CASP9 MAT2B EPOR WDR41 CD55 ESD DYNC2I1 RUVBL2 AKT2 NAT10 AP2S1 ATXN7L3 RPA3 ZNF718 BRIP1 TUT1 NFIA FLVCR1 HDAC6 INTS2 ULK4 NPM1 VPS37C RNF170 RTN3 ARK2N EED TMEM183A ZC3H8 CHMP7 FCHSD2 MAPK6 MXD4 UTP3 DBP GSKIP SKI RSRC2 CFL1 ZBTB7A ROCK1 HDAC1 SKIL SENP1 STAM2 DHX35 WEE1 AGPAT5 ANAPC10 RANBP2 LARP4 TSLIG3A MRPL34 RAB6A FDFT1 STIL MXD1 RBM23 ZNF92 STIP1 MAZ CHAC2 PDK1 ALKBH5 RABGEF1 TUBB3 RPS6KA2 NAA30 SPAST HBP1 PPP2R1B FBXO11 ARL14EP RAD50 URI1 HNRNPL UBE2Q1 NEMP1 MGAT1 LNPEP TBC1D17 QRICH1 RPL27 CNPY3 ZNF787 IZUMO4 BCLAF1 FZR1 CHD9 BRF1 CCDC90B HNRNPC MTHFS C2CD5 MFSD8 MTHFD2 TAB2 C11orf24 EEPD1 CDK11A SLC17A5 IBA57 DCUN1D5 SRSF4 BAZ2A LTA4H CENPC GNA13 DNAJB2 HSPA13 ELK4 GLCCI1 CDKN2D USP42 DPYD AZIN1 TXNDC9 COQ10B PGRMC2 SMIM13 TBCE ZBTB35 BRIX1 NFYB PRPSAP2 DDX10 TADA1 XPOT AKR1B1 MPC2 WRNIP1 PHTF1 SNX25 MAN2C1 IQUB YTHDF2 HSPA9 RABL3 KGD4 RAB18 ZNF444 MFHAS1 DOLPP1 LRRC37A3 KDM3A SLC25A35 SLC71A1 SLC25A53 FUNDC1 PIM1 TARS2 IP6K1 MCM3 PTPN1 PABPC1 ZBTB26 AP4S1 DRC3 TRIB3 TMEM131 ADI1 KAT5 WRAP53 CSRNP3 TMEM18 ABI1 COP1 MARK2 TMEM168 SIX1 MAP1A DLD DDOST ZBTB20 VIRMA CDK4 PSMA3 ZMPSTE24 NUDT17 RICTOR CEP43 SEC22C LRRC42 MAP3K11 KLF6 KDM6A NDUFB6 KDM2B ZHX3 FOXN2 BICRAL CGRRF1 DCAF4 DIP2A PUM1 KIF27 HDIP1 ADNP FBXL17 ANGEL2 FGGY TCAF2 DRG1 HSPH1 RBM39 NAPEPLD PTPN2 POC5 RAB10 NRDC MAX NGDN CRTAP KPNA3 ZNF644 VPS13A HDHD2 RASA2 ENSA RELB HNRNPU MRPS27 DENND4C PARK7 VAPA UVRAG RPL39L HUS1 CRLF3 THOP1 ZKSCAN5 CCDC13 SNX14 ASPM UBALD2 ROBO2 FCRL1 RC3H2 VGLL4 DBF4 PSMA6 NPC2 GK NRDE2 FAM219A UBAP2 KBTBD8 SPATA2L ZC3H15 PTGES3 ZNF451 KIF9 YY1 NUDT3 SYVN1 KDM4C EIF4G2 AKAP10 CCDC6 PPIL4 POU2F1 CWF19L2 DNAAF2 ZNF837 PSMA5 RALY PHF8 DCAF1 TTLL5 C10orf143 CIC FAM185A UBR2 TMEM230 DNAJB11 TOMM20 MOB1A HNRNPUL1 MBD2 ANKRD10 TCERG1 EEA1 POLR1B TMEM65 KMT2E C1QTNF3 MEGF8 A1BG NFX1 ZFX PCM1 FBRS NPC1 FAM76A RNF169 WASL LMNB1 PEX13 LRTOMT RFWD3 RSRP1 CEP120 AASDH RNF44 SPOP ESRRA AP5S1 KHSRP SLC27A1 LATS1 PER1 DYNC1LI1 GEMIN2 SPAG4 PRMT1 LETM2 ATP6V1G1 S100PBP ZNF574 CD164 WNK1 FAM161A SDE2 HMGB2 PPP6R3 LPXN DPP9 NR1H2 PI4K2B RCN2 TIMM44 CD37 ZNF33B FOS PPP2R5A FCRLA USP11 EVI5L LYRM7 ACAT1 TSN ESYT2 TTC21B NSD1 TRMO EPC1 CTDSPL2 TMED10 JPT1 ZNF33A TMEM135 VHL ZNF397 SFXN5 INO80C UBTD2 TOB1 SLC30A1 TMEM39A TESK2 RPL28 EFHC1 SIAH2 ATP2C1 SNX12 SEH1L VDAC3 SMURF1 ZNF783 MRPL1 MBD1 SACK1D SEC24D LRP10 ARL2BP CMSS1 PBRM1 DENND4A CEP85 ASXL1 LIX1L ARHGAP35 NRBP1 RGS2 KAT6B RAB2A PIP4P1 AHCTF1 PABPN1 EIF4B MAP3K3 SENP2 PEF1 EPC2 CC2D1B RALBP1 SMCHD1 TMEM167A ERGIC3 USP3 RPS3A IQGAP1 NFYC MAML1 PHIP MDH1 ZC3H7A MPV17L2 SFI1 CYB561A3 ARHGEF7 APC FBXW11 OXSM SECISBP2 SEL1L AMMECR1L TMED7-TICAM2 CSNK1A1 MGA GSPT1 PPP2R1A RINT1 DCAF7 TXNL4B RNF103 PHYH ELK1 JUN CYCS NUFIP2 BUB1B SPCS3 BLTP2 RBKS MED21 DLGAP5 CLMB AKAP11 SPATS2 KBTBD3 TDRD3 ELF2 ORC2 STAU2 COX14 KBTBD6 DNAJC9 KDM2A MAPRE2 ZNF292 HSPA4 NFATC3 SFT2D3 DENND4B SMPD4 MADD FAM53C SLC35A3 POLR3G EEF1A1 INSIG1 RNF111 SF3B1 DUT PIK3AP1 ZNF701 LRRC58 USP48 STAMBPL1 CCR6 FXR1 MAP9 ELMOD2 STT3B RUMY3 SCFD2 CACYBP RETREG3 CTBS ZNF736 SF3B5 HIP1 DET1 ETF1 ANO10 MTM1 ZNF219 CEP152 USP34 TXNDC11 ORC4 SNX3 CCM2 TTC14 SF1 STRN DERL1 SPATC1L ZNF672 ZKSCAN8 CATSPER3 POLR2B SCAF11 PPP4R3B SP4 PSEN1 PLEKHG2 KLHL24 VDAC1 THAP1 METAP1 ZC2HC1A TAF15 ZCCHC7 MCUR1 HINT2 INTS4 BCAS4 PSMG1 MLEC FAM117B ATP6V1D SRSF8 PPP1R12B CAMK2D PRKAB1 SMARCA5 SP3 CDC37L1 H6PD CLN5 PITPNB SLC30A9 DDX42 RANBP9 TRAFD1 DNAJC27 TCTN3 CHAMP1 ACTR3 ZNF335 ADPRM JAK2 ITGA4 UVSSA HAT1 CYLD IRAK1BP1 UNK DAD1 PKNOX1 CDKN2A CARNMT1 DEAF1 TFE3 SIVA1 RBBP5 HADH LIAS RDH14 SMAD2 HP1BP3 LRIG1 NAA40 RABGAP1 CYTH2 CLCN4 KLHL7 GPX4 SUCO POU2AF1 UBP1 TRAPPC12 INTS10 FDPS PPP3R1 FNTB ZNF584 INPP5K SEC23A FAM20B USP14 LCORL STAG1 VPS26A TSTD3P SLC25A26 GZF1 MICU2 RIMOC1 AGTPBP1 U2AF2 DIABLO YME1L1 GOT1 EMC2 HCFC1 MYORG CCNA2 NDUFA5 BRD3 MRPL40 RIC1 OGDH EIF4ENIF1 ZNF888 ZNF800 SCAF4 C12orf75 RAB28 BIRC2 LSM4 PDLIM5 AP3S1 SMARCC1 SIX5 POMZP3 PRKAA1 PCYOX1 KDM4B TMED4 MEMO1 FLYWCH1 PIK3CB MEGF9 INSM2 ATF2 ATF7 CDK19 FAM177A1 RPL7L1 HNRNPF MATCAP1 TMPO CACUL1 PRMT3 STX7 PISD ZFAND6 CENPN CCNG1 ZNF133 TOGARAM1 ATP11C DAAM1 PARD6B BROX HINT1 PLK3 MYPOP LNP1 NUDT2 ACBD5 PHF19 WDR89 NCOA2 ZCCHC2 HBS1L TFG PTBP1 WDR19 UBE2I SMC4 ASB8 ZNF519 USP9X AGA KHDRBS2 NPTN FAM168B AKTIP USP32 KIF2A SPTLC2 NEURL4 SLC35B4 VPS26C AIMP1 ETFA SAMHD1 MED14 RRBP1 BBS7 OS9 FARP2 C17orf58 GGA1 PRPF39 VRK1 ABCC10 CFDP1 FLYWCH2 PNPLA4 CTNNBIP1 CDK2AP2 RASGEF1B CWC27 IMPA2 E2F3 PDCD6 MPC1 RNF38 ZNF540 SGCE NCAPG2 DCP1A WBP1 UGDH ATXN3 ATXN7L3B PTPN12 SMARCD2 RUVBL1 CCDC171 FAM216A DKC1 EIF1 RSRC1 RPRD2 SRC CHCHD7 SUV39H2 GPBP1 IPMK PPOX SLC25A15 PSMC6 ERVK3-1 CDK16 MMAA EMD SIRT1 ZNF714 RHOG TRMT61B WDR7 CNOT8 TCF25 SMPD3 STIM1 HIVEP1 DLG4 TOR3A TMEM87B ALDOA SULT1A2 BBS10 STYX NECAP1 SLAIN2 CREBZF WDR6 PCIF1 OSBPL11 LRP8 MALT1 ATL3 NUF2 REV3L NME6 LAPTM4A ZFAND4 RPS19 CBX8 HSD17B12 KANSL2 SLC39A10 SPICE1 SFR1 RAPGEF6 MBNL3 ATR DCP2 BBS12 NCOA4 TIPARP UHRF2 CNOT3 RBX1 TMEM229B SRSF10 GPI ADIPOR2 RUFY3 RALA ABRAXAS1 LMBR1 ZNF589 SPRYD7 PDP1 CDKN3 TMEM267 ACTR1A KLF16 MORC3 YWHAZ MET PRCC ZC3H13 PHF14 FEM1C IARS2 RNF139 RMND5A SMARCE1 UFM1 SNW1 AHCYL2 GSDMA TWSG1 TCAIM HDGFL2 POLM FKBP3 CNOT1 AMN1 SLC71A2 RAB8A NADK DNM1L RNF6 ETFBKMT N4BP1 ZBED5 SNRPG LYRM2 NIPBL TM2D3 TIAL1 KLHL27 AFG3L2 CCNH TP53I3 TSC1 MCTP2 CANX ANKRD27 WWOX STK10 NBN DUSP12 MGLL MARK3 TINF2 ANXA7 EDEM1 WDR17 VKORC1L1 AP3B1 PIK3R1 ANKRD13D TESK1 WDR75 THRAP3 LPIN2 GPT2 TOR1AIP1 PPA1 CSAD CETN3 CDKL1 CEP41 SPSB3 JUNB NEU3 TMBIM6 KCNQ5 SMIM14 NAGLU MZT1 AP4B1 KDM8 TBCA UBE2S SAR1A TXLNG SLC25A28 RAB11A MTA2 KPNA2 KPNB1 SPG21 ZHX1-C8orf76 PSAT1 SREK1 FUT8 WDR47 COPS4 CHCHD5 CBX3 PHF3 C16orf46 RBM4 SUGT1 PAX5 PEMT RPE SIK2 CYRIB GM2A NPEPPS MTMR6 RPGRIP1L TSPAN17 KMT5C SLF2 SLC35F5 OCIAD1 AP2A1 CCT8 ASB7 KMT5A ATP5PO RFX3 P4HB ARHGAP5 DDIAS ATP5MC1 ATP5MC3 CUL4A ZNF770 FAM168A TAB3 ZNF367 FAR1 HMGCR COPS3 LYPLA1 ACAA1 PPM1A RHOA ANKRD12 CASP8AP2 ABHD2 GET4 DDX59 TGDS NUB1 ETV5 TRIM23 OTUD4 MYBL1 TCEANC COXFA4 DORIP1 SESN1 CEP135 MIS12 MCM7 ADPRHL1 BTBD10 RWDD1 UBQLN1 AKAP8L PPP4R3A SANBR PPP2R5C PDE12 MSMO1 HADHA MOSPD3 WDR74 ECD CARS2 NR1D2 LARP4B GYS2 DAG1 CDC14A UFL1 EZH2 SIPA1L1 FAM193A NXPE3 CTCF MLLT10 UPF3A WIPI1 MCM9 GATAD2A RFX1 RPS19BP1 ZNF18 ANAPC13 CENPU TRPM7 EDEM3 BBS9 PDCD6IP SLC25A42 MNT TLN1 NOP58 CDNF LARP1B TANK RRP9 TMEM41B ABR HERC4 MRPS31 PRPF19 GRK5 ATP5F1B KIF20B GORASP2 GTPBP1 ARMC1 EYA3 SH2B3 GTF3C2 GSK3B SUSD6 TNPO3 AGL PNISR ZNF563 PRRC2C AP1AR KLHL26 GRSF1 ABCB8 CLASP2 SOD2 GFOD1 CUL3 RUFY2 ZNF614 MRPL45 GORAB METTL3 SERBP1 USP16 DESI2 MTCH2 TMC8 ANP32E PEX16 OTX1 DHRS13 SCAF1 RPS11 PRKAG1 MAP3K8 PANK3 ELMO1 ILF3 TXNL4A ORAI1 ZBTB18 CNDP2 PTAR1 KCNMB4 ABL1 MRPS23 ZNF654 TPGS1 RSU1 RPS6KA1 PDS5A PITRM1 TSC22D2 ADISSP CCDC174 ESCO2 KCNC3 FBXO24 KATNAL1 CDC73 CCDC34 MAD2L1 MPLKIP PPP1R21 POLR3B ZNF732 MTTP KATNB1 KIF11 SLC25A3 CUL5 UCHL5 EGR1 PKN2 WASF2 E2F1 TMEM218 TMUB2 STK17A YBX1 BRPF1 CDKN2B ZNF7 NDUFAF3 USF3 POLI EID1 AK7 DGLUCY BRMS1L EPG5 METTL21A ZNF557 TEDC1 RAB3A MRPL54 TMEM222 SMIM20 CARD19 IDI1 PAIP2B SWSAP1 ZNF140 IMMT GPBP1L1 ABCD3 DTNBP1 PHF6 VAMP1 SETD4 DYRK1A CCNC OARD1 PAPSS1 VPS13B KHDC4 PNRC2 TMEM11 COQ8A NANS ZNRF2 TTLL4 KPNA1 GMNN C4orf46 DTD1 SEMA4F BLTP3B GUK1 ODAD3 ARNT SERTAD2 API5 IFT70A CEP68 AFG1L CCDC12 SLTM DNAJC21 SRSF5 GBE1 UTP23 NUMB ESCO1 MTPN STRADB LAMTOR4 TARBP1 SPTAN1 RCOR1 QTMAN APBB1IP COX18 PSMD8 TTC32 TOMM6 CAPZA2 PARP15 TOMM40 TRIM37 ASH2L LARP1 CSDE1 SWAP70 AGO3 ATP13A1 CTPS1 FBXL4 ARHGEF1 CLDND1 FOSL2 BICD2 ARMC5 USP20 TMEM198 ACOT8 CDC42SE2 FAM133B BICDL1 FBXO22 HSPA5 C14orf93 KANSL1 PICALM ORC6 GGH HSPA8 BBX SPRYD3 NAPA RBM6 RRAGC NHLRC3 MTR RBM25 TMEM38B PRDX1 NUP88 PAFAH2 REV1 MTMR4 BSDC1 DCK SIN3A STK40 OSTC ZNF487 ATP13A3 ELMO2 GMPS THAP11 ZMYM2 SLC38A8 ZDHHC5 MYNN SRSF3 CNIH4 VDAC2 SACS KRAS OSBPL3 WBP2 GVQW3 MPHOSPH9 GGCT CCL28 ZFYVE16 DYRK1B PCMTD1 MTIF3 TSACC TRABD TOMM40L ATP2B1 RBM15B THAP6 SCFD1 NKTR MTOR ANKRA2 RABEPK COG5 MFN2 PRKACA CCDC138 HERPUD1 CREM MORF4L2 PPP6R1 PSMD3 PCDH9 PIK3R3 MEF2C CDKN2AIP GOLGA5 FANCA DHX9 SELENOK GTPBP8 DDX5 CAT SFPQ AP1S2 USP54 EIF5A BRK1 SCAI SEC11C AGBL5 APIP HIPK3 PER3 FANCG HIF1A HNRNPA0 YWHAQ TIGAR STX12 SIRT5 SAP30 SLC3A1 SAMTOR TBC1D23 STT3A RDH10 SDHAF3 COX15 KPNA4 CDR2 DCUN1D4 HSDL2 LMBRD1 DNM2 PDIA4 GABPA CEP97 MCM6 CA5B OSGIN2 PJA2 UBE2T ZBTB2 ANAPC1 PDCD10 MAP3K7 RASSF2 UBE2G1 TYW3 HINT3 CEP192 XPO1 CYP46A1 XXYLT1 MBTPS1 HACD3 GOLGA1 ACTR10 STAT2 CNOT2 PCNX4 RAB1A ADAM17 EMSY TSPAN3 BLTP3A TLR9 ZFYVE1 TAF1D MYO5A NDC1 NAA35 SAMD4A RAB40C ZFC3H1 NUCB2 PCNP GINM1 PGD STMN1 STARD4 ITSN1 TICRR CNIH1 DAZAP2 TPP2 MIS18BP1 RCL1 SLBP PTK2 UBE4B KAZALD1 JUND HEXIM1 STN1 ALKBH7 LMBR1L RNF181 ZNF862 DIAPH3 MSH6 SLC11A2 KDM1A ZNF410 ERBIN GART CLPB SRP9 SPIN1 LIN54 AQR ZFAT INTS9 RNF13 YEATS4 GEN1 SHPRH BAZ1B PDCD2 ZBTB3 RPS15A ZMYND8 E2F8 ANKRD17 C6orf89 DSN1 LTAP1 PCYOX1L CYP2R1 GATAD2B TTF2 PPM1L PRKAB2 YPEL5 ING3 LRP3 MRPL15 RB1CC1 BPGM RAP2A RTTN PLEKHH3 F8 ZBTB14 TRAPPC8 PDSS2 PPIA MRE11 RNF7 LRIF1 QSOX2 CNBD2 SEC23B EHBP1 DNAJB1 AKAP1 DAPP1 ADAM10 AFF4 SAP130 MAPK1IP1L PPRC1 TFAM REPS1 SSX2IP INAFM1 RIOK3 SPIN4 MAPK10 RANGAP1 USP22 ABCA5 MRPL38 ZNF384 CEP250 SEC14L1 NUP58 PFN1 VPS35L SCYL3 HDAC2 IGLL1 STAM BARD1 DNPEP ELL ATF1 HSD17B7 EIF2S2 CCDC191 INTS8 RAD23B COX20 ICE1 PIAS4 SAXO6 SLC4A7 SDR39U1 ATN1 COQ7 ERH TNFAIP8 NASP ATP5PD PNOC UBE2E3 PCF11 ABCA7 SENP8 GPR137 RABGGTB KLHL12 NDUFB3 MFN1 EOGT CCAR1 TRAPPC3 CSNK1G1 ZNF76 TOE1 SYNCRIP ABCB10 VCP NDEL1 UFSP2 BCAS3 CHTOP LRRFIP2 YLPM1 CDC25A RNF138 TRIM24 USP25 POU2F2 SLC25A19 IFNAR1 CNOT10 CHRAC1 ISG20 MOB4 LPCAT3 FNBP4 BNIP2 PRR14L PI4KA ISCA1 ZBTB5 C11orf65 METTL25 BZW1 NUDT19 DDHD2 ARSG FAABTP FEM1A MAPK14 PDGFD ATG5 SRCAP CFAP206 ZSCAN5A IRAK4 KIAA0232 DNAJB12 ZBTB41 XPR1 HNRNPH3 DFFA CNTRL PMM1 CAST DNAI3 GOLPH3L ZC3H6 CYP20A1 NAA50 DPP8 TMEM50B DRC8 ALKBH8 GNAI2 FDXR SH2B1 BDH1 TLE4 GNE METAP2 BCL2L1 LONRF1 GXYLT1 LETMD1 TOP2A ALDH16A1 MTMR12 FBXO4 NACA SERPINA11 MAPKBP1 NLK ISOC2 AGFG2 FRYL TMEM225B PEX39 SSR3 MICU1 IFT27 TMEM245 DEDD MYH9 HECTD1 PPM1D INPP5A AMZ2 DHTKD1 HUWE1 IPO13 HMGCS1 NHEJ1 CCNB1 SEC22A ZFYVE26 CDCA7L PEX2 NF2 NAA16 SMARCA4 CLSPN TAF5 BUB3 CCNYL1 ITGB3BP KIF5C OSBPL8 PPIB ATP8A1 XRN1 KLC1 ZBTB1 UGP2 FER HAPSTR1 CEP350 ACTL6A C1GALT1 RPIA VPS4A SULT1A1 VPS4B KLHDC3 PELI1 EVI5 VRK2 SPG11 MTDH SPTY2D1 CHD8 CS PCCB NARF DHFR2 EIF2S3 MEF2A DIAPH1 UBN2 ZNF706 B3GALNT2 FASN BANP SS18 CHD1L JAKMIP2 GRPEL1 DYNLT1 CEP295 MYL12A AFF1 ASNS STXBP3 PFKFB4 PIGN LTN1 TFB1M CCDC107 ZNF446 VCPKMT POLD4 ARPC5L MYCBP2 COX5A CPAP MMS22L CREBRF ZDHHC12 TNPO1 ELP6 RCBTB2 APOLD1 NAP1L1 METTL9 EBAG9 FOXO3 KASH5 VPS50 CBFA2T2 RABEP2 XPO6 MON1B USP49 SARAF LAP3 NSD2 IKZF1 PJVK NMT1 OSBP TCF4 PUM2 FNTA EGLN2 OGG1 SLC25A36 SPATA1 ZCCHC8 EXOSC8 SREBF2 KBTBD2 CLIC4 GINS4 ATG10 STAU1 CMC1 WDFY2 EIF1AX SEC11A GTF2IRD2B MEX3C SS18L2 MS4A1 DDX21 CBLB FAM76B BCKDHB CYB5A GSR MAP4K5 TSPYL1 HIBADH TTK MYL12B C2orf69 ATP1B3 LUC7L3 ERCC5 SAP18 FEM1B COPG2 GEMIN8 MSANTD4 ME2 SPCS1 SLC26A6 RBM33 BAZ2B HIKESHI TSSC4 RBPJ ASXL2 CDK8 ARF6 KCNN3 ZBTB6 CITED2 STARD9 AIFM1 NUCKS1 SOS2 PHF20L1 UBXN4 EIF5 PGAP1 EML6 CYP51A1 YWHAG SLC35E2B PARS2 SLC25A32 CA13 TDRKH HYCC1 PARP2 ZNF763 SECISBP2L ADPGK C6orf62 COQ10A HSPBP1 FSTL3 IFT57 PLK4 COMTD1 FAM162A PLEKHJ1 POLQ COPS7A OLA1 P4HA1 ZNF436 DHFR ZNF250 NOL11 NFE2L1 RIOK2 FBXO5 NUDT21 SEC61A2 ZNF138 RHEBL1 NOL6 BZW2 CKS2 GMCL1 AMACR CCT7 ZNF44 SUMO2 PPA2 TMA16 PIN1 CNOT4 NAMPT SP1 ZNF749 TBL2 PIAS1 ICA1L USP1 CFAP36 PAPOLA XRCC3 FBXO34 GOLGB1 RUBCN SLC60A2 TERF1 WWP1 SPAG7 ADORA2A SRSF2 SMG1 TP53RK SLC39A8 ZDHHC17 SND1 CERS5 SETD9 NOSIP MANBA PTPN4 MAMSTR TUBA1A TIPRL EHD4 ZNF565 XPC RAB5B MAP3K2 SERF2 TUBB4B ILF2 ZNF296 NOCT DICER1 EMB ANGEL1 ACAP2 CFAP418 B3GAT3 GOLIM4 RBSN ZNF524 CENPF TMEM50A DHODH L3MBTL1 PA2G4 PTBP3 TNKS PPTC7 CLASP1 TMEM260 TMEM97 TOP1 OTUD5 PSMC4 STAT3 GTF2E2 C5orf15 FBXO33 ARL13B NADK2 RTN4 NCOA5 ZWINT CCDC9 SPOUT1 SNRPD1 RALGAPA1 RNF14 CRY2 CCNT1 CTBP1 PWWP2A GTPBP2 CEP128 CDC5L CD2AP FBXO46 TIMMDC1 DNAJC13 OXSR1 ZNF326 PAIP1 ZSWIM6 SNRNP70 PALS1 TAX1BP1 RASA1 ARID1B ELL3 MDM4 C5orf24 EEF2KMT HEXIM2 TRIP11 SERTAD3 ZMYM5 NOL7 MTFR1 ABHD12
